Paper: PMC3988480
Source: Rummagene, which extracts columns of genes from supplementary tables. Genes are given as human symbols even where the study used another organism, and not in the table's order.

Column: srep04709.nxml--Unnamed_0; srep04709.nxml--Genes
Caption: performed using logistic regression with Bonferroni correction. Expression of ABCB1 (p = 0.007) and ABCC**5**  Expression levels of MDR genes in different types of morphological structures and in their microenvironment of the second breast tumorABCB1ABCC1ABCC5ABCG1ABCG2
Genes (5): ABCG2, ABCG1, ABCC5, ABCC1, ABCB1
